Paper: PMC4136812
Gene lists read by software from the paper's tables and supplementary files (Rummagene). Names were converted to human gene symbols, whatever the organism studied; row order is not kept.

Column: pone.0105354.s003.docx-0-A-Upregulated_genes
Caption: Twenty two genes differentially regulated in HT-29 cells after insulin treatment are reported in **Table S1**  Transcriptional regulation of insulin pathway related genes in HT-29 cells by sustained insulin stimulation. (DOCX)  Click here for additional data file
Genes (7): MAP2K1, HK2, CEBPB, EIF4EBP1, SLC2A1, PKM, IGFBP1

Column: pone.0105354.s003.docx-1-B-Downregulated_genes
Genes (15): ANG, AEBP1, SLC2A4, FBP1, GPD1, INSR, GAB1, IGF1R, ACOX1, IGF2, FOS, CEBPA, IRS2, SORBS1, BRAF
